Paper: PMC8637961
Gene lists read by software from the paper's tables and supplementary files (Rummagene). Names were converted to human gene symbols, whatever the organism studied; row order is not kept.

Column: Table_2.xlsx-Sheet1-Supplemental_Table_2_Tissue-specific_gene_expression_of_DEGs_identified_by_BioGPS
Caption: FC > 1.5| that were expressed in a particular tissue or organ system ( **Supplementary Table 2**)  Click here for additional data file
Genes (73): AANAT, ANKRD35, ARHGAP6, BEX5, BMP7, BSN, CA6, CCR1, CEACAM8, CENPS, CHD5, CKB, CKS2, CLU, CMYA5, COLEC12, CTTN, DNM3, DST, ESAM, FNBP1L, FSTL1, GADD45G, GNAZ, GNG11, GP1BB, GP9, H2AC6, H2BC9, HIPK2, HSD17B3, IFI44L, IQCK, ITGA2B, ITGB3, KCNAB1, KCNJ1, KCNJ2, LAIR2, LGALS4, MEF2B, MFAP3L, MMRN1, MYL9, MYLK, NBPF10, NEB, NID1, NSG1, OLFM1, PCSK6, PF4, PLCD4, PPBP, PPFIA4, PRG2, PRKAR2B, PSD3, PTGR1, REL, SFTPD, SLC26A8, SLC27A2, SLC5A3, SMAD6, SMIM24, SPARC, SPOCK1, SYN1, SYNM, TSSK2, TTC28, ZFHX3

Column: Table_1.xlsx-sheet-Supplemental_Table_1_Differentially_expressed_genes_between_AIS_patients_and_normal_individuals
Caption: DEGs, including 495 upregulated and 230 downregulated genes, were identified in PAIS patients ( **Supplementary Table 1**)  Click here for additional data file
Genes (588): AANAT, ABCA1, ABCA10, ABHD2, ABLIM3, ACTR3C, ACVR2B, ACYP1, ADAM28, ADAMTS4, ADAT3, ADM5, ADORA1, ADRB1, AFF2, AFF3, AGA, AHNAK, AKAP11, AKAP13, AKAP19, ALG10B, ANKRD35, ANKRD50, ANOS1, APOBR, APOL6, ARHGAP23, ARHGAP32, ARHGAP6, ARHGEF12, ARID1A, ARL10, ARPIN, ARPIN-AP3S2, ARSJ, ASXL2, ATF4, ATM, ATP11A, ATP7A, ATRIP, B4GALNT4, BAMBI, BAZ2A, BCL2A1, BCL2L14, BCORL1, BDP1, BEX5, BICRA, BMP7, BMPR1A, BOC, BOD1L1, BPTF, BRCA2, BRD4, BRSK2, BRWD3, BSN, BTG3, C15orf61, C15orf62, C1R, C1orf54, C5orf24, CA2, CA6, CACNB2, CAVIN2, CBFA2T3, CBR3, CBR4, CC2D2A, CCDC13, CCDC186, CCDC34, CCDC39, CCR1, CD84, CD93, CDC42EP2, CDCP1, CDK7, CDKL1, CDKN1C, CDS1, CEACAM8, CELF1, CELF2, CENPS, CENPU, CEP350, CFAP68, CHD5, CHML, CHRFAM7A, CIBAR1, CKB, CKS2, CLBA1, CLCN4, CLCN5, CLN8, CLTRN, CLU, CMC1, CMIP, CMTM1, CMTM4, CMTM5, CMYA5, COA5, COL18A1, COLEC12, COQ3, CR1, CRACR2A, CRACR2B, CREB5, CRIP3, CRISPLD2, CRTC1, CRYBG3, CSAD, CTDSPL, CTSG, CTTN, CYB5A, CYP1B1, CYP4F22, DAB2, DBT, DCAF5, DDI2, DDX39B, DEMA1, DEPTOR, DICER1, DLEU7, DNAJB13, DNAJB14, DNM3, DPF3, DST, DSTYK, DTWD2, DTX4, DUSP6, DYNC1H1, DYNLT2B, EEF1B2, EEF1E1, EFCAB13, EIF2AK2, ENTPD5, EP400, ERVV-1, ESAM, ETFBKMT, EZHIP, FAM131B, FAM174B, FAM177B, FAM184B, FAM241B, FAM24B, FANCB, FANCE, FAXDC2, FBRSL1, FBXL18, FBXO30, FBXW10B, FER, FGD6, FGGY, FIGNL2, FKBPL, FKTN, FMC1-LUC7L2, FMN1, FN1, FNBP1L, FRMD3, FRY, FSTL1, GADD45G, GAL3ST4, GALNT4, GINS3, GIPC3, GJC2, GMNN, GNAZ, GNB4, GNG11, GOLGA8K, GOLGA8O, GP1BA, GP1BB, GP5, GP6, GP9, GPATCH2L, GPC4, GPD2, GPR75, GRAPL, GRIN2C, GRIN3A, GRIP2, GSDMA, GTF2IRD2B, GZMK, H2AC25, H2AC6, H2AC8, H2BC9, HDHD3, HECTD4, HINT1, HIP1, HIPK2, HIVEP3, HLA-DOB, HMBOX1, HOOK3, HOXA1, HROB, HSD17B13, HSD17B3, HTR3A, HUS1B, HYI, IBA57, ICOSLG, IFI44L, IFNG, IGSF9B, IKZF2, IL17RA, IQCK, ITGA2B, ITGA7, ITGAV, ITGB3, ITPR2, ITPRIPL2, IZUMO4, JRK, KANSL2, KBTBD11, KBTBD6, KCNAB1, KCNIP4, KCNJ1, KCNJ2, KCNK6, KCTD12, KIAA1958, KLKB1, KLRB1, KMT2C, KMT2D, KRABD2, LAIR2, LCOR, LCORL, LEKR1, LENG8, LGALS4, LHX4, LILRA6, LINGO3, LPAR1, LRFN1, LRRC34, LRRC46, LRRC58, LRRN1, LXN, LYPD2, MACF1, MAFG, MAFK, MAGOH, MAML3, MAP1LC3B2, MAP3K2, MAP3K7CL, MAT2A, MBD5, MBNL3, MCEE, MDN1, ME3, MED30, MEF2B, MEGF9, MEI1, MFAP3L, MGA, MIB1, MICA, MINDY1, MINDY2, MLXIP, MMRN1, MNAT1, MNT, MOB1B, MORN2, MPIG6B, MPP2, MRPL1, MRPL22, MRPL39, MTCL2, MYBPC3, MYH3, MYL6B, MYL9, MYLK, MYO9A, MZT2A, MZT2B, NBPF10, NCOA2, NCOR2, NCR3LG1, NDUFC2-KCTD14, NEB, NECTIN1, NFAT5, NFIC, NFIX, NHLRC2, NHS, NHSL2, NID1, NLRP2, NOP16, NPFF, NPR2, NR2C2, NRG1, NRGN, NSG1, NTNG2, NUDT13, NUDT7, NUDT8, NUP43, OGFRL1, OLFM1, OPA3, OSBPL8, PADI6, PARP14, PCGF6, PCSK6, PDE5A, PDE7B, PEAK1, PERP, PEX5L, PF4, PHACTR4, PIKFYVE, PILRB, PLCD1, PLCD4, PLEC, PLEKHA8, PLEKHM3, PLXDC2, PLXNA4, PM20D1, PNMA8B, PODXL, POGLUT2, POLR2A, POLR2J2, POM121C, POMK, PPARA, PPBP, PPFIA4, PPM1L, PPM1N, PPP1R12B, PRAM1, PRG2, PRKAR2B, PRKDC, PRLR, PROSER3, PRR12, PRR14L, PRRC2B, PRRG4, PSD3, PTAR1, PTCH2, PTGES3L-AARSD1, PTGR1, PUS10, PUS7L, RAPH1, RASA4, RASAL2, RASSF7, RBM12B, REL, RERE, REV3L, RGS18, RGS6, RHPN1, RND2, RNF39, ROCK2, RPH3A, RPL10A, RPL17, RPL19, RPL22L1, RPL27A, RPL5, RPL6, RPL7, RPL7A, RPLP0, RPS17, RPS19, RPS20, RPS5, RPS6, RPS7, RPS8, RWDD2A, RWDD2B, S100A13, SAMD9, SBSPON, SCD, SCLY, SELENOK, SELP, SERF1A, SESN3, SFTPD, SGK3, SHANK1, SHTN1, SLC12A6, SLC16A7, SLC22A17, SLC25A33, SLC26A2, SLC26A8, SLC27A2, SLC35F2, SLC36A1, SLC4A7, SLC5A10, SLC5A3, SLC60A1, SLC67A1, SLFN5, SMAD6, SMC1A, SMG1, SMIM11, SMIM24, SMN2, SNRPF, SPARC, SPATA1, SPDYA, SPDYE2, SPDYE3, SPDYE6, SPEN, SPOCK1, SPRY3, SRCAP, SRSF3, STEAP1B, STEAP4, STYK1, SYN1, SYNM, TAF1, TANC2, TAOK1, TAS2R19, TBC1D10C, TCF7L1, TCTN2, TDRD6, TIMP2, TLN2, TLR1, TLR6, TMC4, TMED8, TMEM116, TMEM131, TMEM140, TMEM141, TMEM181, TMEM184A, TMEM38A, TMEM40, TMEM52B, TMEM86A, TMOD2, TMTC1, TNFRSF11A, TNFSF15, TNFSF4, TNRC18, TREML1, TRIM44, TRIM56, TRO, TRPM5, TSPAN9, TSSK2, TTC28, TUBA8, TUBB1, TUBB4B, TULP4, UACA, UBA52, UBALD1, UBAP1L, UBE3D, UBXN10, UBXN7, UHMK1, ULBP3, USF3, USP49, VAMP1, VCAN, VIPR2, VPS13C, VSIG10L, WASF1, WASL, WDR31, WDR88, WNT1, XYLT1, YLPM1, ZBTB37, ZBTB45, ZBTB8A, ZC3H12C, ZDBF2, ZFHX3, ZFP30, ZFYVE16, ZKSCAN1, ZKSCAN8, ZMAT3, ZNF106, ZNF117, ZNF132, ZNF135, ZNF141, ZNF397, ZNF462, ZNF469, ZNF610, ZNF621, ZNF629, ZNF697, ZNF718, ZNF737, ZNF81, ZNF850, ZYG11B

Column: fendo-12-731107.nxml--Gene_symbol
Caption: The abbreviations, names, and functions for these 22 genes of interest are shown in **Table 4**  Functional roles of 22 genes of interestHematologic/immune systemCCR1PPBPPF4ITGB3GP9GP6GP1BBITGA2BMMRN1GP1BAGNG11Metabolism systemSPARCKMT2DHIST1H2ACReproduction systemCLUHIST1H2BHCirculatory systemCTTNNeurologic systemFNBP1LSYN1BSNFMN1SHANK1
Genes (22): BSN, CCR1, CLU, CTTN, FMN1, FNBP1L, GNG11, GP1BA, GP1BB, GP6, GP9, H2AC6, H2BC9, ITGA2B, ITGB3, KMT2D, MMRN1, PF4, PPBP, SHANK1, SPARC, SYN1

Column: Table_3.xlsx-Sheet1-Supplemental_Table_3_Potential_genes_related_to_disorder_of_sex_development
Caption: (MEI1, CHD5, and MORN2) in connection to spermatogenesis, spermatid development, and spermatid differentiation ( **Supplementary Table 3**)  Click here for additional data file
Genes (46): ABHD2, ADAM28, ADRB1, ARID1A, ATM, BCL2A1, BMPR1A, BRCA2, CD84, CDKN1C, CELF1, CHD5, CLN8, CLU, CTTN, CYP1B1, DAB2, DICER1, DYNC1H1, EEF1E1, FNBP1L, HSD17B13, HSD17B3, IFNG, ITGAV, MAP1LC3B2, MEI1, MNT, MORN2, MTCL2, NCOA2, NCOR2, NPR2, NR2C2, PRKDC, ROCK2, SESN3, SLC26A8, SMG1, TAOK1, TDRD6, TIMP2, TSSK2, UBA52, VPS13C, WNT1
